Source: Rummagene, which extracts columns of genes from supplementary tables. Genes are given as human symbols even where the study used another organism, and not in the table's order.

Genes (5): PTPA, RSAD2, APEX1, CAT, TUB
Column: 12870_2022_Article_3754.nxml--Abbreviation
Caption: The primers were designed according to the results of the genome of Rosa chinensis [**3**]  Sequence of primers used for real-time qRT-PCR in Damask roseSANDPP2AEF1TUBAPXCATPODFeSODCuSOD

Paper: PMC9327194
